Source: Rummagene, which extracts columns of genes from supplementary tables. Genes are given as human symbols even where the study used another organism, and not in the table's order.

Genes (18): PTPRC, SPI1, TLR2, CD86, IL6, TH, CX3CR1, P2RY12, TMEM119, CD80, AIF1, PHGDH, CD69, TLR4, PDCD1, MAP2, CCR6, CD68
Column: 12974_2025_3577_MOESM1_ESM.pdf-4-REAGENT_or_RESOURCE

Paper: PMC12560597
